Paper: PMC11643908
Source: Rummagene, which extracts columns of genes from supplementary tables. Genes are given as human symbols even where the study used another organism, and not in the table's order.

Column: materials-17-05933.nxml-Table_4-Symbol_of_Casting
Genes (7): C2, C3, C4A, C5, C6, C7, C9
